Paper: PMC11693559
Gene lists read by software from the paper's tables and supplementary files (Rummagene). Names were converted to human gene symbols, whatever the organism studied; row order is not kept.

Column: CPR-58-e13737-s012.docx-0-Protein
Genes (8): FOXA2 GAPDH NANOG NKX2-2 OLIG2 PAX3 PAX6 POU5F1

Column: CPR-58-e13737-s012.docx-1-Gene
Genes (12): FOXA2 GAPDH LEF1 NKX2-2 OLIG2 OLIG3 PAX3 PAX6 PAX7 RUVBL1 WNT5A WNT7B
